Paper: PMC5746369
Gene lists read by software from the paper's tables and supplementary files (Rummagene). Names were converted to human gene symbols, whatever the organism studied; row order is not kept.

Column: oncotarget-08-110118-s004.docx-0-Gene; oncotarget-08-110118-s003.docx-0-Gene; oncotarget-08-110118-s005.docx-0-Gene
Genes (299): BCAN MASP1 YWHAZ LAMP2 SAA2 FAT2 CADM2 ATP6AP1 NRXN1 NFASC VGF CADM4 C16orf89 TGOLN2 COL1A1 OGN CELSR2 NTM COL6A3 FUCA2 NUCB1 ENDOD1 PLXDC2 HBB EFNB2 CNTFR SERPING1 CSF1R NEGR1 IGFBP7 SELENOM B4GAT1 BASP1 PRRT3 COL1A2 HTRA1 CADM1 IGFALS IL6ST ROBO1 GNPTG IGSF8 PPIB CTSL FGFR1 CHGB TPI1 DKK3 GLDN MCAM SLC39A10 SPOCK1 HLA-B PTPRN2 FAM3C SPP1 NRP1 HLA-DRB1 AGA CTSB NCAM2 PGK1 CRTAC1 RNASET2 ALCAM GPNMB NTNG1 CGREF1 SELENBP1 GAPDH CA4 VASN IGFBP4 ICOSLG PCSK1N HYOU1 PIK3IP1 CPVL MSLN ISLR VCAM1 CDH4 LDHB EXTL2 TXN GOLIM4 SIAE CST3 GOT1 CTSH SEMA6A FSTL4 CA1 CLEC3B CYCS COL6A1 CALY BPNT2 SEZ6L RNASE1 NRXN3 CPE SHBG ADGRL1 LRRC4B ATP6AP2 COL18A1 IDS FCGBP SPARCL1 DAG1 FSTL1 NID2 RPS27A NCAN ECM2 ITM2B KLK6 AGT SEZ6L2 SIRPA AGRN MRC1 RGMA PCDHAC2 C1QB ACTA2 APOE RARRES2 PKM QDPR TAGLN SERPINF1 PENK GSTP1 LRP1 GAS6 FMOD C1R PVR C4BPA PTPRG PRKCSH GRIA4 CNTN2 DCC HSPG2 MSN LSAMP MMP2 TPP1 CDH6 NRP2 MEGF8 ENO1 SPON1 RTN4R SPARC BLVRB CTBS LMAN2 MFAP4 CHI3L2 ADGRL3 ACTB GGH IGFBP3 SEZ6 ENPP5 SOD1 VSTM2A APLP1 OMG SDF4 PRG4 TCN2 CDH2 RTN4RL2 APOA4 TYRO3 IGFBP2 GM2A TNXB CD99L2 COL3A1 NID1 PCDH17 CD163 PRNP F5 CTSD QPCT CACNA2D1 ADA2 HPR MB OMD SEMA7A CNDP1 B2M POMGNT1 WFIKKN2 PTPRF TREM2 CSTB NPTX1 TNR ADGRB2 NPC2 PRELP TIMP1 DCN CDH13 OLFML3 CHAD PTPRD C1QC ECM1 EFEMP1 TGFBI CAT PTGDS ALDOC DPP7 NRCAM THY1 EPHA4 SCG2 NELL2 TMEM132A SGCE GAP43 PRDX2 PODXL2 LBP TIMP2 MYDGF CSF1 ITIH5 NPTXR SCG3 NPTX2 CALR NRXN2 MAN1A1 COTL1 PTPRS PRAP1 SLITRK1 SORCS3 CPQ SAA4 ART3 CLSTN1 LCAT LGALS3BP CANT1 LINGO1 ICAM5 LAMP1 CAMK2B PTPRN HSPA5 VSIG4 RGMB CNTN1 SUSD5 SAA1 C4A GPX3 FBLN1 PEBP4 CHGA MAN2A2 ADAM22 EPHA5 PTPRZ1 NEO1 PCOLCE LDHA CNTNAP4 VCAN FUCA1 CADM3 QSOX1 C1QA SCG5 VIM GDA CLU B3GNT2 MDH1 HP OPCML CHL1 HEXB RELN GOLM1 APP

Column: oncotarget-08-110118-s002.docx-0-Gene
Genes (402): NTNG1 YWHAZ GAP43 RNASE1 CD163 MFAP4 C1RL CYCS SERPINC1 TGOLN2 NID1 PVR PGK1 SEZ6L2 C8A CSTB SPOCK1 SEMA7A C4BPA SPARCL1 HBB SEZ6L C7 CD14 CANT1 PCSK1N NRP1 ISLR OLFML3 CADM2 PON1 OMD LAMP1 ECM2 MYDGF PTPRF CNTNAP4 CRTAC1 PGLYRP2 A1BG C1QB TXN LRG1 CSF1R NRXN3 EPHA5 NUCB1 SELENOP WFIKKN2 CADM3 B2M SCG5 CSF1 GOLM1 CNTN2 PTPRN NELL2 CDH4 SORCS3 CD99L2 AGT GSTP1 L1CAM RGMB CNDP1 FBLN5 CADM4 VIM PRELP PARK7 APLP2 FN1 GPX3 PLG PTPRS PLD3 SERPINA3 LDHA NEO1 ATP6AP1 TAGLN ADAM22 SPARC NRCAM JCHAIN SIAE PCOLCE SCG3 CPB2 RPS27A APOC3 ICOSLG ADGRB2 ALDOC MSLN IGFBP7 SDF4 HSPG2 SUSD5 FGFR1 BLVRB APOD TIMP2 C16orf89 TCN2 ACTA2 ADGRL1 VSTM2A MRC1 PRSS1 MSN SCG2 HP F12 CLSTN1 CTBS SLITRK1 CP SELENBP1 GSN PTPRN2 QSOX1 VGF VCAN TIMP1 APOA4 TF PPIA DPP7 HPR GGH GDA CNTN1 ITIH1 QDPR CLU ORM2 APOM BCAN CFI SGCE EFNB2 C2 FAT2 CDH2 HYOU1 KLK6 C1S ITIH5 TPP1 CHL1 BPNT2 TPI1 AGA SERPINF2 ALCAM CLN5 RELN CTSD CHI3L1 C9 DCC KNG1 C4A MMP2 AHSG EXTL2 SEMA6A HRG THY1 CAT SLC39A10 SOD3 A2M F10 LYZ C1R AMBP CTSZ RBP4 COL1A1 RGMA GC APOB APOE CA1 NRP2 TNXB CDH13 SELENOM PPIB NPTX1 PRCP GAS6 PRKCSH GNPTG LRP1 VTN CDH15 ENO1 TGFBI COL6A1 C3 PEBP4 B3GNT2 PTPRD ORM1 ENPP2 SOD1 LRRC4B NCAM2 MB CALY RNASET2 FCN3 IGFBP2 MCAM CFB PODXL2 ITIH3 VCAM1 NRXN1 SHBG CTSL ITM2B LCAT POMGNT1 CDH6 HLA-B CFD PGAM1 F5 SERPINA7 LMAN2 CPVL PRRT3 ITIH4 RTN4RL2 FCGBP ENPP5 OMG ATRN PTPRG LBP IDS APOH CELSR2 CLEC3B PKM PROS1 SERPINA6 APOC1 PAM NID2 EFEMP1 IGFBP4 FUCA2 PRDX2 NPTXR C8G PIK3IP1 APOC2 IGLL5 IGFBP3 ADA2 APLP1 SAA2 RARRES2 MAN2A2 C6 APOA2 NPTX2 TTR PI16 ITIH2 DCN TMEM132A IGFALS LUM PTPRZ1 PCDH17 PRAP1 PRG4 FGB SIRPA MAN1A1 GOLIM4 NRXN2 IL6ST DKK3 NEGR1 MDH1 SERPING1 MEGF8 FUCA1 CACNA2D1 C1QC ADGRL3 APP GPNMB FMOD F2 CPE SEZ6 ROBO1 NTM CHGA TNR CAMK2B PLTP CGREF1 BASP1 HBD CALR BTD ICAM5 LDHB GOT1 APOL1 CPQ AZGP1 ALDOA SERPINA4 FBLN1 NCAN FAM3C HLA-DRB1 IGFBP6 VASN NPC2 OPCML SERPINA1 CHAD GRIA4 ECM1 PLXDC2 SPP1 PTGDS F9 SERPIND1 PCDHAC2 C5 LSAMP HTRA1 SAA1 ENDOD1 SERPINF1 COTL1 VSIG4 COL1A2 SAA4 MASP1 OGN COL18A1 HPX CFH PEBP1 COL6A3 FSTL4 ART3 PRNP CHI3L2 GAPDH C1QA HSPA5 GLDN ATP6AP2 COL3A1 TREM2 CST3 CNTFR CTSB C8B IGSF8 HEXB DAG1 LGALS3BP APOA1 GM2A LCP1 RTN4R FSTL1 FGG KLKB1 QPCT CHGB HABP2 SPON1 FGA NFASC LAMP2 CA4 ACTB CADM1 AGRN B4GAT1 LINGO1 AFM CTSH TYRO3 EPHA4 PENK

Column: oncotarget-08-110118.nxml--Gene_name
Caption: of 306 proteins exhibited significant enrichment of 185 brain-derived proteins (p = 1.9 × 10−**2**)  Differentially abundant proteins in PCNSL patients and tumor-free controlsCATVSIG4CD163GPNMBFCGBPCECR1SAA1LBPC1QCMRC1C1QBHLA-DRB1SEZ6L2ICAM5CDH6PTPRNITIH5IMPAD1VSTM2ANEO1SEZ6FAM3CBCANNPTX2FAT2QPCTHEXBPOMGNT1CPQCPVLEPHA4AGRNCALYTPI1ITM2BPRCPATP6AP2SORCS3RGMANTNG1RELNSLC39A10CA4PTPRGADGRL1PPIBNRXN2RTN4RL2DPP7SEMA6ASELMCGREF1RGMBIDSMDH1SIAEQDPRPCDHAC2CHADADGRB2RTN4RPLD3FSTL4PCDH17PTPRFLINGO1
Genes (66): MRC1 QDPR QPCT EPHA4 NPTX2 HEXB BCAN LINGO1 C1QB SLC39A10 SEZ6 CPVL HLA-DRB1 PPIB RGMA CHAD SIAE CA4 FAM3C FAT2 SEMA6A ITIH5 LBP RTN4RL2 SAA1 IDS PRCP ICAM5 NRXN2 FSTL4 CDH6 FCGBP PCDHAC2 ADA2 ITM2B VSTM2A PTPRF CPQ C1QC AGRN RELN PTPRG ADGRB2 SORCS3 DPP7 CGREF1 NTNG1 RGMB MDH1 NEO1 TPI1 PCDH17 SELENOM SEZ6L2 PLD3 CALY PTPRN GPNMB RTN4R ATP6AP2 CD163 ADGRL1 BPNT2 VSIG4 CAT POMGNT1
